Paper: PMC5349961
Source: Rummagene, which extracts columns of genes from supplementary tables. Genes are given as human symbols even where the study used another organism, and not in the table's order.

Column: oncotarget-07-86889-s002.xlsx-gene_diff_sig_final-gene_id
Genes (274): ABCA1, ABCA13, ABCC5, ACSS2, ADA2, ADAM28, ADAMTS10, ADGRE2, AFP, AHR, ALAS2, ALB, ALDH1A1, ALOX5AP, ANK1, ANXA1, ANXA2, AOAH, APBA2, ARHGAP26, ASIC4, BACE2, BMX, BPI, CA1, CA2, CACNA1I, CACNB4, CALB2, CAMSAP2, CAVIN2, CCNA1, CCR7, CD163, CD1A, CD1B, CD1C, CD1E, CD2, CD200R1, CD33, CD36, CD48, CD55, CD82, CD93, CDH5, CHDH, CHST2, CIITA, CKAP4, CLC, CLEC5A, CMTM4, CNRIP1, COL6A5, CPA3, CR1, CRISP2, CSF1, CSF1R, CSF3R, CTNNBL1, CX3CR1, CXCR4, CYBB, CYP1B1, CYRIA, CYTH4, DES, DHRS9, DLC1, DNAJC6, DPP4, DUSP3, DUSP6, ELOVL7, ENPP3, EPAS1, EPB41L3, EPOR, ETS2, F3, FAM171A1, FBLN2, FBXO7, FCER1A, FCGR1A, FCRL2, FERMT3, FGD2, FGD6, FGL2, FLT3, FMNL2, FREM1, FZD3, GALNT18, GATA1, GATA2, GBP5, GDPD1, GFI1B, GMPR, GPR84, GRAMD1B, GRAP2, GREM1, HBA1, HBB, HBD, HBG1, HBG2, HDC, HIP1, HK1, HLA-DOA, HPGD, HPGDS, HRH2, HSPG2, HTRA3, IGF2R, IGSF3, IL13RA1, IL17RE, IL18R1, IL33R, IL6R, IL7, IPCEF1, IRF6, JAG1, JAML, JPH1, KCNH2, KCTD12, KEL, KLF1, KRT1, LANCL3, LCA5, LDB1, LDLRAD3, LEF1, LIF, LITAF, LMO2, LMO4, LTBP1, LY86, ME1, MEIS2, MINPP1, MPEG1, MS4A6A, MYH10, MYL4, MYO5C, NAIP, NCR3LG1, NCS1, NDRG1, NIBAN1, NKG7, NMT2, OLFML3, OSBP2, PAK1, PALD1, PAPSS1, PDLIM1, PI3, PIK3C2B, PIK3R6, PITPNM2, PKIB, PLEKHG1, PLXNC1, PMP22, PRDM1, PRKAR2B, PRMT2IP, PRNP, PRSS3, PTGER2, PTPRD, RAB27B, RAB31, RAB37, RASSF2, RCBTB2, RGS18, RHAG, RHEX, RIPOR3, RNASE1, RNF213, RUNX3, RXRA, RYR3, S100B, S1PR1, SACK1F, SASH3, SEC14L2, SERPINB8, SERPINE2, SGSH, SH3BP5, SH3PXD2B, SIGLEC9, SIRPB2, SKAP1, SLC18A2, SLC20A1, SLC24A3, SLC2A10, SLC38A1, SLC40A1, SLC44A3, SLC45A3, SLC7A11, SLFN5, SLPI, SMAD3, SPP1, SPTA1, SPTB, SPTBN2, STAB1, STARD13, STARD9, STAT4, STON2, STXBP5, SVOPL, SYNGR2, SYTL3, SYTL4, TACSTD2, TAL1, TCN1, TESPA1, TFR2, TFRC, TGFBI, TGM2, TGM5, TIMP3, TLR1, TLR4, TLR6, TM4SF1, TMEM164, TNFRSF1B, TNS3, TP53RK, TPCN1, TRIB2, TRIM16, TSPAN6, TXLNB, UBASH3A, UGT1A6, VCL, VENTX, VSIG4, VWA5A, XK, ZDBF2, ZNF366, ZNF395, ZNF532

Column: oncotarget-07-86889-s004.xlsx-gene_diff_sig_final-RNA-seq_DEG_upon_VENTXover_expression_in_CB_cells
Genes (41): ACSS2, ALAS2, ANXA1, CA1, CAVIN2, CD82, CTNNBL1, DUSP3, FERMT3, GATA2, GMPR, GRAP2, HBA1, HBB, HBD, HK1, HPGD, HSPG2, IGF2R, IRF6, MYH10, NIBAN1, OSBP2, PAPSS1, PDLIM1, PRKAR2B, RAB27B, SEC14L2, SERPINE2, SLC40A1, SPTB, SPTBN2, STON2, STXBP5, SYNGR2, SYTL4, TGM2, TIMP3, TP53RK, VCL, VWA5A

Column: oncotarget-07-86889-s004.xlsx-gene_diff_sig_final-Gene_names
Genes (2414): AACS, AAMP, AAR2, AARS1, AARS2, AASDHPPT, AATF, ABCC1, ABCC4, ABCD3, ABCE1, ABCF1, ABCF2, ABCF3, ABHD11, ABHD14B, ABI1, ABR, ABT1, ACAA1, ACACA, ACAD9, ACADM, ACAP1, ACAP2, ACAT1, ACAT2, ACBD3, ACIN1, ACLY, ACO1, ACOT9, ACSL3, ACSL5, ACSS1, ACSS2, ACTG1, ACTL6A, ACTN1, ACTR10, ACTR2, ACTR3, ADA, ADAM10, ADAR, ADD2, ADD3, ADH5, ADI1, ADK, ADNP, ADSL, ADSS2, AFG3L2, AGAP2, AGFG2, AGK, AGL, AGPAT5, AHNAK, AHSA1, AHSP, AIF1, AIFM1, AIP, AK1, AK2, AK3, AKAP1, AKAP8, AKR1A1, AKR1B1, ALAS2, ALDH16A1, ALDH18A1, ALDH2, ALDH9A1, ALDOA, ALG1, ALG5, AMPD2, ANAPC1, ANAPC2, ANAPC4, ANKMY2, ANKRD27, ANKRD28, ANLN, ANP32A, ANP32B, ANPEP, ANXA1, ANXA11, ANXA4, ANXA5, ANXA7, AP1B1, AP1G1, AP1G2, AP1M1, AP1S1, AP2A2, AP2B1, AP3B1, AP3D1, AP3S1, APBB1IP, APEX1, API5, APLP2, APMAP, APOB, APOBEC3C, APOBR, APOD, APOE, APRT, AQR, ARAF, ARAP1, ARCN1, ARF5, ARFGAP2, ARFGEF1, ARFIP1, ARFIP2, ARG1, ARG2, ARGLU1, ARHGAP1, ARHGAP15, ARHGAP17, ARHGAP18, ARHGAP4, ARHGAP45, ARHGDIA, ARHGDIB, ARHGEF1, ARHGEF2, ARHGEF6, ARID1A, ARID2, ARIH1, ARL4A, ARL6IP4, ARL6IP5, ARMC1, ARMC6, ARPC1B, ARPC2, ARPC3, ARPC5, ARPC5L, ARPP19, ARRB1, ARV1, ASCC3, ASL, ASMTL, ATAD3A, ATF7IP, ATG3, ATG4C, ATIC, ATM, ATOX1, ATP13A1, ATP1A1, ATP1B3, ATP2A2, ATP2A3, ATP2C1, ATP5F1A, ATP5F1C, ATP5F1D, ATP5IF1, ATP5ME, ATP5MG, ATP5PB, ATP5PD, ATP5PO, ATP6V0A2, ATP6V1B2, ATP6V1C1, ATP6V1E1, ATXN10, ATXN2, ATXN2L, ATXN7L3B, AUP1, AVEN, AVL9, B2M, BABAM1, BABAM2, BAG1, BAG2, BAG3, BAG5, BASP1, BAX, BAZ1A, BAZ1B, BCAM, BCAP29, BCAP31, BCAS2, BCAT1, BCCIP, BCKDHA, BCKDHB, BCL10, BCL2L13, BCLAF1, BCS1L, BDH2, BICD2, BIN2, BLMH, BLVRA, BLVRB, BMS1, BNIP1, BNIP3L, BOP1, BORCS5, BPGM, BRCC3, BRD3, BRD4, BRI3BP, BRIX1, BRK1, BSDC1, BTK, BUB3, BUD31, BYSL, BZW1, BZW2, C12orf43, C1orf198, C8orf33, C9orf78, CA1, CAB39, CACYBP, CAD, CALR, CALU, CAMKMT, CAND1, CANX, CAP1, CAPG, CAPN1, CAPNS1, CAPRIN1, CAPZB, CARD9, CARS2, CASP3, CASP6, CAVIN1, CAVIN2, CBFA2T3, CBR1, CBR4, CBS, CBX3, CCAR1, CCAR2, CCDC124, CCDC47, CCDC51, CCDC6, CCDC71L, CCDC88A, CCDC88C, CCDC9, CCDC93, CCNB1, CCNDBP1, CCNT1, CCT2, CCT3, CCT4, CCT5, CCT6A, CCT7, CCT8, CD44, CD47, CD74, CD82, CDC123, CDC16, CDC23, CDC37, CDC42, CDC50A, CDC5L, CDC73, CDCA5, CDK12, CDK17, CDK6, CDK7, CDK9, CDKN2AIP, CDS2, CEBPZ, CELF1, CELF2, CENPC, CEP131, CEP170, CEP41, CEP85, CERT1, CETN2, CFAP20, CFDP1, CFL1, CGGBP1, CHAF1B, CHAMP1, CHCHD3, CHD1, CHD1L, CHD4, CHD7, CHEK1, CHERP, CHID1, CHLSN, CHMP4A, CHMP4B, CHMP5, CHMP7, CHORDC1, CIAPIN1, CIRBP, CISD1, CISD2, CKAP5, CLASP1, CLASP2, CLCN7, CLDND1, CLIC1, CLINT1, CLP1, CLPB, CLPTM1, CLPTM1L, CLPX, CLTA, CLTB, CLU, CLUH, CMBL, CMPK1, CMSS1, CMTM6, CMTR1, CNBP, CNDP2, CNN2, CNOT1, CNOT10, CNOT12, CNOT6L, CNOT9, CNP, CNPY2, CNPY3, CNRIP1, COA3, COA6, COA7, COASY, COG4, COIL, COLGALT1, COMMD1, COMMD10, COMMD9, COPA, COPG1, COPG2, COPS3, COPS4, COPS5, COPS7B, COPZ1, COQ8A, COQ9, CORO1A, CORO1B, CORO1C, CORO7, COTL1, COX4I1, COX5A, COX5B, COX6B1, COX6C, COXFA4, CPNE1, CPNE3, CPPED1, CPSF1, CPSF6, CPT1A, CPT2, CRBN, CRNKL1, CRYZ, CS, CSDE1, CSK, CSNK1A1, CST3, CST7, CSTF2, CSTF3, CTBP2, CTDP1, CTNNA1, CTNNBL1, CTPS1, CTR9, CTSB, CTSD, CTSH, CTSS, CTTN, CTTNBP2, CUL1, CUL2, CUL3, CUL4A, CUL4B, CUL5, CWC22, CWC25, CWF19L1, CXXC1, CYB5B, CYB5R3, CYB5R4, CYP51A1, CYRIB, DAD1, DAP3, DARS1, DAZAP1, DBN1, DBNL, DBR1, DCP1B, DCPS, DCTPP1, DCUN1D1, DCUN1D5, DDA1, DDAH2, DDB1, DDOST, DDRGK1, DDX1, DDX10, DDX18, DDX20, DDX21, DDX23, DDX24, DDX27, DDX28, DDX31, DDX39B, DDX3X, DDX41, DDX42, DDX46, DDX47, DDX5, DDX50, DDX52, DDX54, DDX55, DDX56, DDX60, DECR1, DEF6, DENND2D, DENND4C, DENR, DHCR7, DHPS, DHRS1, DHX15, DHX16, DHX29, DHX30, DHX33, DHX36, DHX37, DHX38, DHX57, DHX9, DIAPH1, DIDO1, DIMT1, DIP2B, DIS3, DKC1, DLAT, DLD, DLST, DMTN, DNAJA1, DNAJA2, DNAJA3, DNAJB1, DNAJB12, DNAJB6, DNAJC10, DNAJC19, DNAJC2, DNAJC21, DNAJC3, DNAJC7, DNAJC8, DNM1L, DNMT1, DNTTIP2, DOCK11, DOCK2, DOCK8, DOT1L, DPF2, DPP3, DPP9, DPYSL2, DRG1, DRG2, DSTN, DTD1, DTNBP1, DTWD1, DTYMK, DUS2, DUS3L, DUSP23, DUSP3, DUT, DYNC1H1, DYNC1I2, DYNC1LI2, DYNLL1, DYNLL2, EARS2, EBNA1BP2, ECE1, ECHDC1, ECHS1, ECT2, EDC4, EDF1, EED, EEF1B2, EEF1D, EEF1G, EEF2, EEF2K, EEFSEC, EFHD2, EGR1, EHD4, EHMT2, EIF2A, EIF2AK1, EIF2AK2, EIF2B2, EIF2B4, EIF2S1, EIF2S2, EIF3A, EIF3B, EIF3E, EIF3G, EIF3I, EIF3J, EIF3L, EIF4A1, EIF4A3, EIF4B, EIF4ENIF1, EIF4G1, EIF4G2, EIF4G3, EIF4H, EIF5, EIF5B, EIF6, ELAC2, ELAVL1, ELF2, ELL, ELMO1, ELOA, ELOC, ELP2, EMC1, EMC10, EMC4, EMC8, EMD, EMG1, ENG, ENO1, ENSA, EPB41L2, EPB42, EPHX1, EPRS1, ERAL1, ERBIN, ERC1, ERCC6L, ERGIC1, ERH, ERLIN1, ERMP1, ERO1A, ERP29, ERP44, ESAM, ESD, ESF1, ESPL1, ESYT1, ETF1, ETFA, ETFB, ETFDH, ETHE1, ETNK1, EXD2, EXOC1, EXOC4, EXOSC10, EXOSC3, EXOSC4, EXOSC6, EXOSC7, EXOSC8, EZR, F11R, F13A1, FABP5, FADS1, FADS2, FAF1, FAF2, FAH, FAM114A2, FAM120A, FAM3C, FAM76B, FANCD2, FANCI, FAR1, FARSA, FARSB, FASN, FASTKD2, FASTKD4, FASTKD5, FBL, FBLL1, FBXL6, FBXO22, FDFT1, FDPS, FDXR, FERMT3, FGD3, FH, FHL2, FHL3, FHOD1, FKBP1A, FKBP3, FKBP4, FKBP5, FLII, FLNA, FLNB, FLOT2, FLYWCH2, FMNL1, FMR1, FN3K, FNBP1, FNBP4, FNTA, FOCAD, FSCN1, FTO, FTSJ1, FTSJ3, FUBP1, FXR1, FYB1, G3BP1, G3BP2, G6PD, GABPA, GADD45GIP1, GAK, GALE, GALK1, GALM, GALNT10, GALNT2, GALNT7, GANAB, GAPDH, GAPDHS, GART, GATA2, GATAD2A, GATB, GATC, GATD3, GBE1, GCC2, GCN1, GCSAML, GDAP1, GDI1, GDI2, GEMIN2, GEMIN4, GEMIN5, GFM1, GGA1, GGA2, GGCT, GGH, GHDC, GIPC1, GIT1, GIT2, GLE1, GLG1, GLMN, GLOD4, GLRX, GLRX3, GLS, GLUL, GLYR1, GMFB, GMFG, GMIP, GMPR, GMPR2, GMPS, GNAI2, GNAI3, GNB1, GNG5, GNL1, GNL2, GNL3, GNL3L, GNPAT, GNS, GOLGA5, GOLGB1, GOLIM4, GOLPH3, GOLT1B, GOPC, GOT2, GPATCH4, GPATCH8, GPCPD1, GPD1L, GPD2, GPHN, GPI, GPN1, GPX1, GRAMD4, GRAP2, GRB2, GRHPR, GRIPAP1, GRPEL1, GRSF1, GRWD1, GSN, GSTK1, GSTM3, GSTO1, GSTP1, GTF2F2, GTF2H1, GTF2H3, GTF2I, GTF3C1, GTF3C4, GTPBP10, GTPBP4, H1-0, HACD3, HACL2, HADH, HADHA, HADHB, HAGH, HARS1, HARS2, HBA1, HBB, HBD, HBE1, HBM, HBS1L, HCCS, HCLS1, HDAC7, HDDC2, HDDC3, HDGFL2, HDHD3, HDLBP, HEATR1, HEATR3, HEATR5B, HEBP1, HECTD3, HEMGN, HERC4, HEXA, HEXB, HGH1, HGS, HIBCH, HINT1, HINT3, HK1, HK2, HLA-E, HLTF, HM13, HMBS, HMGA1, HMGB3, HMGCL, HMGCS1, HMGN1, HMGN5, HMOX2, HNRNPA0, HNRNPA2B1, HNRNPA3, HNRNPC, HNRNPD, HNRNPDL, HNRNPK, HNRNPL, HNRNPM, HNRNPU, HP1BP3, HPF1, HPGD, HPRT1, HPS6, HS2ST1, HSD17B11, HSD17B12, HSD17B8, HSDL2, HSP90AA1, HSP90AB1, HSP90B1, HSPA14, HSPA1A, HSPA4, HSPA4L, HSPA5, HSPA8, HSPA9, HSPB1, HSPD1, HSPE1, HSPG2, HSPH1, HTATSF1, HUWE1, HYOU1, HYPK, IARS2, ICA1, ICAM2, ICAM3, IDE, IDH1, IDH3A, IDH3B, IDI1, IFI16, IFI35, IGF2BP1, IGF2BP3, IGF2R, IK, IKBIP, IKBKB, IKZF1, IL18, ILF3, ILK, IMMT, IMP4, IMPA1, IMPA2, IMPDH1, IMPDH2, INF2, INPP5D, INTS1, INTS12, INTS13, INTS14, INTS7, IPO11, IPO4, IPO7, IPO8, IQGAP1, IQGAP2, IRF6, ISCU, ISG20, ISOC1, IST1, ISYNA1, ITGA4, ITGA6, ITGB1, ITGB2, ITGB3, ITIH4, ITPA, ITPR1, ITPR2, IVD, IWS1, JAGN1, JUP, KARS1, KAT2B, KAT8, KBTBD4, KCNAB2, KCTD9, KDM3B, KEAP1, KHDRBS1, KHSRP, KIAA1143, KIF13B, KIF15, KIF2A, KIF5B, KIT, KLC1, KLF13, KLF16, KNOP1, KPNA1, KPNA4, KPNB1, KRI1, KRR1, KSR1, KTN1, KYAT3, LAMP1, LAMTOR1, LAP3, LAPTM5, LARP1, LARP4, LARP4B, LARS1, LARS2, LASP1, LBR, LCP1, LCP2, LDHA, LDHB, LDLR, LDLRAP1, LEMD2, LEO1, LEPR, LEPROTL1, LETM1, LGALS1, LGALS3, LGALS8, LGALSL, LHPP, LIG1, LIG3, LIMD1, LIMD2, LMAN1, LMAN2, LMF2, LMNA, LMNB1, LMNB2, LNPEP, LONP1, LPCAT2, LRBA, LRCH3, LRCH4, LRPPRC, LRR1, LRRC41, LRRC47, LRRC59, LRRFIP1, LRRFIP2, LRWD1, LSG1, LSM6, LSM8, LSS, LTA4H, LTV1, LUC7L, LUC7L3, LUZP1, LYAR, LYN, LYPLA1, LYPLA2, LZIC, M6PR, MACF1, MACROH2A2, MAD1L1, MAD2L1, MAGED2, MAGT1, MAK16, MALSU1, MAN2A1, MAN2B1, MANF, MAP1S, MAP2K1, MAP2K2, MAP2K7, MAP4, MAP7D1, MAPK1, MAPK14, MAPKAPK3, MAPRE1, MAPRE2, MARCKS, MARCKSL1, MARK2, MATR3, MAX, MBD1, MBD2, MBD3, MBNL1, MBOAT7, MCAT, MCCC1, MCCC2, MCM3, MCM4, MCM5, MCM6, MCM7, MCRIP1, MCTS1, MCU, MDH1, MDH2, MDN1, ME2, MED1, MED16, MED4, MEMO1, MEN1, MEPCE, MESD, METTL1, METTL13, METTL14, METTL15, METTL16, METTL3, MFN1, MFN2, MGMT, MGST2, MIA3, MICALL2, MICU1, MIDEAS, MIEN1, MIER1, MIMS1, MLEC, MLH1, MLKL, MLST8, MMAB, MMRN1, MMS19, MORF4L2, MOV10, MPHOSPH10, MPHOSPH6, MPI, MPST, MRGBP, MRI1, MRM1, MRM3, MRPL1, MRPL11, MRPL12, MRPL17, MRPL18, MRPL19, MRPL2, MRPL20, MRPL21, MRPL22, MRPL24, MRPL3, MRPL34, MRPL37, MRPL38, MRPL39, MRPL41, MRPL44, MRPL45, MRPL46, MRPL47, MRPL48, MRPL50, MRPL53, MRPL58, MRPL9, MRPS10, MRPS15, MRPS18A, MRPS18B, MRPS2, MRPS22, MRPS23, MRPS24, MRPS25, MRPS26, MRPS27, MRPS30, MRPS31, MRPS33, MRPS34, MRPS35, MRPS5, MRPS6, MRPS7, MRPS9, MRRF, MRTO4, MSH2, MSH3, MSH6, MSN, MSTO1, MT-CO2, MTA1, MTA2, MTDH, MTHFD1, MTHFD1L, MTHFD2, MTHFR, MTIF2, MTMR14, MTO1, MTPAP, MTPN, MTR, MTRES1, MTREX, MTSS1, MTX1, MVD, MYBBP1A, MYCBP, MYCBP2, MYDGF, MYG1, MYH10, MYH9, MYO1G, NAA10, NAA15, NAA25, NAA30, NAA50, NACC1, NADK2, NADSYN1, NAE1, NAGA, NAPEPLD, NASP, NAT10, NATD1, NBAS, NBEAL2, NBN, NCAPH, NCBP1, NCBP2, NCBP3, NCDN, NCEH1, NCF4, NCK1, NCKAP1L, NCLN, NCOA5, NCOR1, NCSTN, NDC1, NDE1, NDUFA10, NDUFA12, NDUFA3, NDUFA5, NDUFA7, NDUFA8, NDUFAB1, NDUFAF1, NDUFAF2, NDUFAF4, NDUFAF7, NDUFB10, NDUFB11, NDUFB5, NDUFB6, NDUFB7, NDUFS1, NDUFS5, NDUFS6, NDUFV1, NDUFV2, NEDD4, NELFA, NELFB, NELFE, NEMF, NF2, NFATC1, NFATC2, NFKB1, NFKB2, NFS1, NFU1, NGDN, NHERF1, NHLRC2, NIBAN1, NIBAN2, NIPSNAP2, NIT2, NKRF, NLE1, NLN, NMD3, NME6, NMI, NMNAT3, NNT, NOA1, NOB1, NOC2L, NOC4L, NOL10, NOL11, NOL12, NOL6, NOL8, NOLC1, NOM1, NONO, NOP14, NOP16, NOP2, NOP53, NOP56, NOP58, NOP9, NOSIP, NPC2, NPEPPS, NPLOC4, NPM1, NRDC, NSD3, NSDHL, NSF, NSMCE3, NSUN2, NSUN6, NT5C2, NT5C3A, NT5DC1, NUBP1, NUCKS1, NUCLEOLIN, NUDC, NUDCD1, NUDCD2, NUDT16L1, NUDT2, NUDT3, NUDT5, NUF2, NUMA1, NUP133, NUP153, NUP155, NUP160, NUP188, NUP205, NUP210, NUP214, NUP37, NUP50, NUP58, NUP85, NUP93, NUP98, NUSAP1, NUTF2, NXF1, OARD1, OCIAD1, OCIAD2, OGDH, OGFOD2, OGFR, OGT, OLA1, OPA1, OPTN, ORC2, ORC4, ORC5, OSBP, OSBP2, OSBPL9, OSGEP, OTUB1, OXA1L, OXCT1, P3H1, P4HA1, P4HB, PA2G4, PABPC4, PACS1, PACSIN2, PAF1, PAFAH1B1, PAFAH1B2, PAFAH1B3, PAICS, PAIP1, PAK1IP1, PAK2, PALM2AKAP2, PAPSS1, PARK7, PARN, PARP1, PARP4, PARVG, PBDC1, PBRM1, PCBP1, PCID2, PCLAF, PCM1, PCMT1, PCNA, PCNP, PCYT1A, PCYT1B, PCYT2, PDCD10, PDCD11, PDCD4, PDCD5, PDCD6IP, PDCL3, PDHA1, PDHB, PDHX, PDIA3, PDIA4, PDIA5, PDIA6, PDK3, PDLIM1, PDLIM5, PDS5A, PDS5B, PDXDC1, PDZD8, PEA15, PEBP1, PECAM1, PEF1, PELO, PEPD, PES1, PEX11B, PEX11G, PFAS, PFDN1, PFDN2, PFDN5, PFDN6, PFKFB2, PFKL, PFKP, PFN1, PGAM1, PGAM5, PGD, PGK1, PGM1, PGM2, PGP, PGRMC1, PHB1, PHB2, PHF3, PHF5A, PHF6, PHGDH, PHOSPHO1, PIGK, PIGQ, PIGU, PIH1D1, PIK3AP1, PIK3C3, PINX1, PIP4K2A, PIP4K2B, PIR, PITPNB, PITRM1, PJA2, PKM, PKN1, PLA2G4A, PLAA, PLBD2, PLCB2, PLCG2, PLD3, PLEC, PLEK, PLGRKT, PLIN2, PLIN3, PLK1, PLOD1, PLOD3, PLPBP, PLRG1, PM20D2, PML, PMM2, PMPCA, PMPCB, PMVK, PNKP, PNMT, PNN, PNO1, PNPO, PNPT1, POGLUT2, POGZ, POLA1, POLD1, POLD3, POLDIP2, POLR1A, POLR1B, POLR1C, POLR1E, POLR1F, POLR2A, POLR2B, POLR2D, POLR2E, POLR2H, POLR3A, POLR3B, POLR3D, POR, PPA1, PPA2, PPAN, PPAT, PPCS, PPIA, PPIB, PPID, PPIF, PPIG, PPIH, PPIL2, PPM1A, PPM1F, PPM1G, PPP1CA, PPP1CC, PPP1R12A, PPP1R7, PPP1R8, PPP1R9B, PPP2R1A, PPP2R5C, PPP3CA, PPP4R1, PPP4R2, PPP4R3A, PPP4R3B, PPP5C, PPP6R1, PPT1, PPWD1, PRCP, PRDX1, PRDX2, PRDX3, PRDX4, PRDX6, PREP, PRIM2, PRKAG1, PRKAR1A, PRKAR2A, PRKAR2B, PRKCB, PRKCQ, PRKCSH, PRKD2, PRKDC, PRKRA, PRMT1, PRMT3, PRMT5, PRP4K, PRPF19, PRPF3, PRPF31, PRPF4, PRPF40A, PRPF6, PRPF8, PRPS1, PRPSAP1, PRPSAP2, PRRC2A, PRRC2C, PRXL2A, PSAP, PSIP1, PSMA1, PSMA2, PSMA3, PSMA4, PSMA7, PSMB5, PSMB6, PSMB7, PSMB8, PSMC1, PSMC2, PSMC4, PSMC5, PSMC6, PSMD1, PSMD10, PSMD11, PSMD12, PSMD13, PSMD2, PSMD3, PSMD6, PSMD7, PSMD8, PSME2, PSME3, PSMG1, PSMG2, PSPC1, PSTPIP2, PTBP1, PTBP3, PTCD3, PTER, PTGES2, PTGES3, PTGR1, PTGS1, PTMA, PTPN1, PTPN11, PTPN12, PTPN2, PTPN23, PTPN6, PTPRA, PTPRC, PTRH2, PUF60, PUM1, PUM3, PUS1, PWP1, PXK, PYCARD, PYCR1, PYGB, PYGL, PYM1, QDPR, QKI, QRICH1, QSER1, QTRT1, QTRT2, RAB10, RAB13, RAB14, RAB22A, RAB27B, RAB35, RAB3GAP1, RAB3GAP2, RAB7A, RAB8A, RAB8B, RABEP1, RABGAP1, RABGGTA, RABGGTB, RABL6, RAC2, RACK1, RAD17, RAD23B, RAD50, RALB, RALY, RAN, RANBP1, RANBP2, RANBP6, RANGAP1, RAP1B, RAP1GAP, RAP1GDS1, RAP2B, RARS1, RARS2, RASA1, RASAL3, RBBP4, RBBP5, RBBP6, RBIS, RBM12, RBM12B, RBM14, RBM15, RBM17, RBM19, RBM22, RBM25, RBM26, RBM27, RBM28, RBM3, RBM34, RBM39, RBM6, RBM8A, RCC1, RCC2, RCL1, RCN1, RDH11, RDH13, REEP5, RELA, REPS1, REPS2, REXO2, REXO4, RFC1, RFC2, RFC3, RFC4, RFT1, RFTN1, RGS14, RHOA, RHOG, RIDA, RIF1, RIN3, RIOK1, RIOK2, RIOK3, RIOX1, RIPK1, RNASET2, RNF114, RNF126, RNF130, RNF20, RNF214, RNF40, RNH1, RNMT, RNPEP, RNPS1, ROCK1, ROCK2, ROMO1, RP2, RPA1, RPA2, RPAP3, RPF2, RPL10, RPL10A, RPL11, RPL12, RPL13, RPL14, RPL15, RPL17, RPL18, RPL18A, RPL19, RPL21, RPL22L1, RPL23, RPL23A, RPL27, RPL27A, RPL28, RPL3, RPL30, RPL31, RPL32, RPL34, RPL35, RPL35A, RPL36, RPL36AL, RPL4, RPL5, RPL6, RPL7, RPL7A, RPL7L1, RPL8, RPN1, RPN2, RPP30, RPS11, RPS12, RPS13, RPS14, RPS15, RPS15A, RPS18, RPS19, RPS2, RPS21, RPS25, RPS28, RPS3, RPS3A, RPS4X, RPS5, RPS6, RPS6KA3, RPS7, RPS8, RPS9, RPTOR, RPUSD2, RPUSD3, RRBP1, RREB1, RRM2, RRN3, RRP1, RRP12, RRP1B, RRP7A, RRP9, RRS1, RSAD2, RSBN1L, RSF1, RSL1D1, RSRC2, RSU1, RTCB, RTF1, RTF2, RTRAF, RUFY1, RUNX1, RUVBL1, RUVBL2, S100A11, S100A4, SAAL1, SAC3D1, SACM1L, SAE1, SAFB, SAFB2, SAMHD1, SAMSN1, SAP18, SART1, SART3, SBDS, SCAF11, SCAMP1, SCARB1, SCML2, SCO1, SCRIB, SCRN1, SCYL2, SDAD1, SDF2L1, SDF4, SDHA, SDHB, SEC14L2, SEC16A, SEC23IP, SEC24A, SEC24B, SEC24C, SEC31A, SEC61B, SEC63, SELENBP1, SELPLG, SENP3, SERBP1, SERF2, SERPINB1, SERPINB6, SERPINE2, SERPINH1, SETD1A, SETD3, SF1, SF3A1, SF3A2, SF3A3, SF3B1, SF3B2, SF3B3, SF3B4, SF3B5, SFPQ, SFSWAP, SGTA, SH3BGRL3, SH3BP1, SH3GL1, SH3GLB1, SH3KBP1, SHMT2, SIN3A, SKAP2, SKI, SKIC3, SKIC8, SKP1, SLAIN2, SLC12A6, SLC16A1, SLC16A3, SLC25A1, SLC25A10, SLC25A11, SLC25A21, SLC25A3, SLC25A37, SLC27A2, SLC2A1, SLC30A9, SLC33A1, SLC35B2, SLC35F6, SLC39A11, SLC40A1, SLC44A1, SLC4A1, SLC66A2, SLFN11, SLIRP, SLK, SLTM, SLU7, SLX9, SMARCA2, SMARCA4, SMARCA5, SMARCAD1, SMARCB1, SMARCC1, SMARCC2, SMARCD2, SMARCE1, SMC1A, SMC2, SMC3, SMC4, SMC5, SMIM5, SMPD4, SMPDL3B, SMS, SMU1, SMYD5, SNAP23, SNAP29, SNCA, SND1, SNRNP200, SNRNP70, SNRPA, SNRPA1, SNRPB2, SNRPC, SNRPD2, SNRPD3, SNRPE, SNRPF, SNU13, SNUPN, SNX1, SNX12, SNX17, SNX27, SNX3, SNX5, SNX6, SOD2, SON, SORD, SOS1, SPAG7, SPART, SPAST, SPATA20, SPCS1, SPCS2, SPCS3, SPECC1, SPEN, SPG21, SPN, SPNS1, SPOUT1, SPRYD4, SPTB, SPTBN1, SPTBN2, SPTLC2, SQOR, SRA1, SRBD1, SREK1, SRFBP1, SRGN, SRI, SRP14, SRP54, SRP68, SRPK2, SRPRA, SRPRB, SRR, SRRM1, SRRM2, SRRT, SRSF1, SRSF2, SRSF3, SRSF4, SRSF5, SRSF6, SRSF7, SRSF9, SSB, SSBP1, SSR1, STAP1, STARD7, STAT3, STAT5A, STAU1, STAU2, STIM1, STIM2, STING1, STIP1, STK10, STK4, STOML2, STON2, STRAP, STT3A, STT3B, STUB1, STX17, STXBP3, STXBP5, SUB1, SUCLA2, SUCLG1, SUCLG2, SUGP1, SUGP2, SUGT1, SUMF2, SUMO1, SUMO2, SUN1, SUPT16H, SUPV3L1, SURF6, SUZ12, SWAP70, SYAP1, SYK, SYNCRIP, SYNE2, SYNGR1, SYNGR2, SYNRG, SYTL4, TACC1, TAF15, TAGLN2, TALDO1, TAOK3, TARDBP, TARS1, TARS2, TATDN1, TBC1D10B, TBC1D13, TBC1D4, TBCA, TBCB, TBCC, TBCE, TBL1XR1, TBL2, TBL3, TCEA1, TCERG1, TCOF1, TCP1, TDP2, TECR, TELO2, TERF2, TEX10, TEX264, TFAM, TFB2M, TFIP11, TGFB1, TGM2, THBS1, THEM4, THEM6, THG1L, THNSL1, THOC2, THOC3, THOC5, THOC6, THOP1, THRAP3, THUMPD3, THYN1, TIA1, TIMCC, TIMELESS, TIMM10, TIMM21, TIMM44, TIMM8B, TIMM9, TIMMDC1, TIMP1, TIMP3, TIPRL, TKFC, TKT, TLN1, TM9SF2, TM9SF4, TMA7, TMCC2, TMCO1, TMED10, TMED2, TMED9, TMEM106B, TMEM109, TMEM11, TMEM209, TMEM214, TMEM33, TMEM43, TMEM63A, TMOD3, TMSB4X, TMX4, TNFAIP8, TNPO1, TNPO3, TNS1, TOMM34, TOMM70, TOP1, TOP2B, TP53RK, TPD52L2, TPI1, TPM4, TPMT, TPP2, TPR, TPST2, TPT1, TPX2, TRA2B, TRABD, TRAFD1, TRAK2, TRAP1, TRAPPC3, TRAPPC6B, TRAPPC8, TRIM10, TRIM24, TRIM25, TRIM28, TRIM56, TRIM58, TRIM65, TRIR, TRMT10C, TRMT5, TRMT6, TRNT1, TRPV2, TRUB1, TSG101, TSLIG3B, TSN, TSPO, TSR1, TST, TTC1, TTC27, TTC4, TTF2, TTK, TUFM, TUT7, TWF2, TXLNA, TXLNG, TXN, TXNDC12, TXNDC17, TXNDC5, TXNDC9, TXNRD2, U2SURP, UAP1, UBA1, UBA2, UBA5, UBA6, UBAC1, UBAP2, UBAP2L, UBE2C, UBE2H, UBE2I, UBE2J1, UBE2K, UBE2L3, UBE2M, UBE2R2, UBE2Z, UBL4A, UBL7, UBLCP1, UBR7, UBXN2A, UBXN7, UCHL3, UCK2, UFC1, UFL1, UGP2, UHRF1, UMPS, UNC119B, UNC13D, UNC45A, UPF1, UPF3B, UQCRC1, UQCRC2, UQCRQ, URB1, URB2, URI1, USE1, USO1, USP1, USP10, USP14, USP24, USP36, USP39, USP4, USP47, USP48, USP5, USP7, UTP11, UTP14A, UTP15, UTP18, UTP20, UTP25, UTP3, UTP4, UTP6, VAC14, VAMP7, VAMP8, VAPA, VAPB, VARS1, VASP, VAT1, VAV3, VBP1, VCL, VCP, VDAC1, VIM, VIPAS39, VPS16, VPS26B, VPS28, VPS29, VPS37B, VPS45, VPS4B, VTI1B, VTN, VWA5A, WAPL, WAS, WASF2, WASHC4, WASHC5, WBP11, WDFY1, WDR1, WDR11, WDR12, WDR18, WDR3, WDR33, WDR36, WDR37, WDR43, WDR44, WDR48, WDR6, WDR70, WDR74, WDR75, WDR77, WDR82, WDR89, WIPF1, WIPI1, WIZ, WRAP53, WRNIP1, XAB2, XK, XPNPEP1, XPO1, XPO5, XPO7, XRCC4, XRCC5, XRCC6, XRN2, YARS1, YARS2, YBX1, YKT6, YLPM1, YME1L1, YTHDC1, YTHDF1, YTHDF2, YTHDF3, YWHAB, YWHAE, YWHAG, YWHAQ, YWHAZ, YY1, ZC3H11A, ZC3H13, ZC3H14, ZC3H15, ZC3H18, ZC3H4, ZC3H8, ZC3HAV1, ZCCHC3, ZFP36L2, ZFR, ZMAT2, ZMPSTE24, ZMYM3, ZNF207, ZNF346, ZNF512, ZNF598, ZNF622, ZNF638, ZNHIT2, ZNRD2, ZPR1, ZRANB2, ZYX
